Paper: PMC5984773
Gene lists read by software from the paper's tables and supplementary files (Rummagene). Names were converted to human gene symbols, whatever the organism studied; row order is not kept.

Column: 12864_2018_Article_4826.nxml--Gene_symbol
Caption: and one of the sustainable strategies to meet the global milk and meat demands [**2**]  List of commonly differentially methylated imprinted genes and DNMTsPEG3GRB10IGF2RDNMT3BDNMT1ASB4SFMBT2
Genes (7): ASB4, DNMT1, DNMT3B, GRB10, IGF2R, PEG3, SFMBT2
